Paper: PMC9395677
Gene lists read by software from the paper's tables and supplementary files (Rummagene). Names were converted to human gene symbols, whatever the organism studied; row order is not kept.

Column: Data_Sheet_3.CSV--Unnamed_0
Caption: in AAA and normal samples were identified through GO and KEGG pathway analyses (Figure **3**)  Click here for additional data file
Genes (47): EPAS1 JAK1 SLC2A1 IL6 HSPB1 CAPG MAP3K5 PTGS2 PRDX6 TRIB3 ATG5 NCF2 ALB AKR1C3 LONP1 IDH1 DDIT4 STAT2 CBS TNFAIP3 STAT4 PEBP1 CEBPG SLC2A3 STAT3 CISD1 NOX4 GOT1 FH TMBIM4 LPCAT3 YWHAE CXCL2 HSPA5 CAV1 JAK2 ACO1 GPX4 MUC1 LEP NNMT CHMP5 STAT1 PRDX1 MTDH ULK1 LPIN1

Column: fcvm-09-875434.nxml--Gene
Caption: the expression of 7 FDEGs was upregulated, and that of 6 FDEGs was downregulated (**Table 3**)  The FDEGs in GSE57691 and GSE98278LPCAT3ACO1ULK1PEBP1LONP1CAPGGPX4HSPA5CBSPRDX6TMBIM4DDIT4SLC2A1
Genes (10): GPX4 HSPB1 IL6 PRDX6 ALB NOX4 HSPA5 NCF2 PTGS2 CAV1

Column: fcvm-09-875434.nxml--Gene_name
Caption: the expression of 7 FDEGs was upregulated, and that of 6 FDEGs was downregulated (**Table 3**)  The FDEGs in GSE57691 and GSE98278LPCAT3ACO1ULK1PEBP1LONP1CAPGGPX4HSPA5CBSPRDX6TMBIM4DDIT4SLC2A1
Genes (13): CBS SLC2A1 GPX4 ULK1 LPCAT3 CAPG DDIT4 PEBP1 LONP1 ACO1 TMBIM4 HSPA5 PRDX6
